Paper: PMC3113788
Source: Rummagene, which extracts columns of genes from supplementary tables. Genes are given as human symbols even where the study used another organism, and not in the table's order.

Column: 1471-2164-12-253.nxml--Genes
Caption: change were randomly selected. These genes were ICAM-1, TLR2, CD16, TTR and VEGFA. GAPDH (glyceraldehyde-**3**)  Primers for qRT-PCRCD163ICAM-1TLR2TTRVEGFAGAPDHa
Genes (5): CD163 VEGFA ICAM1 TTR TLR2

Column: 1471-2164-12-253.nxml--Unnamed_2
Caption: change were randomly selected. These genes were ICAM-1, TLR2, CD16, TTR and VEGFA. GAPDH (glyceraldehyde-**3**)  Primers for qRT-PCRCD163ICAM-1TLR2TTRVEGFAGAPDHa
Genes (11): STAT5A TIMP1 SLC11A1 CD14 SOD2 ISG20 ADM CD163 SLC2A3 IL10RB TLR2

Column: 1471-2164-12-253.nxml--Gene_name
Caption: change were randomly selected. These genes were ICAM-1, TLR2, CD16, TTR and VEGFA. GAPDH (glyceraldehyde-**3**)  Primers for qRT-PCRCD163ICAM-1TLR2TTRVEGFAGAPDHa
Genes (6): GAPDH CD163 TLR2 VEGFA TTR ICAM1
